Paper: PMC3449120
Gene lists read by software from the paper's tables and supplementary files (Rummagene). Names were converted to human gene symbols, whatever the organism studied; row order is not kept.

Column: ISRN.DENTISTRY2012-704246.nxml--Code
Caption: Nine luting cements were evaluated in this study (**Table 1**)  Luting cements testedZPKCRXLMLBIIRXADCEFPF
Genes (5): CACNA1E, CALCA, DCX, HEPHL1, THPO
